Paper: PMC7852208
Gene lists read by software from the paper's tables and supplementary files (Rummagene). Names were converted to human gene symbols, whatever the organism studied; row order is not kept.

Column: mmc2.xlsx-Ce_Matrisome-Unnamed_11; mmc6.xlsx-Background_-_complete_matrisome-Homologene_HUGO; mmc7.xlsx-Background_-_complete_matrisome-Homologene_HUGO; mmc8.xlsx-Background_-_complete_matrisome-Homologene_HUGO
Caption: approach allows the identification of 348 C. elegans genes orthologous to human matrisome genes (**Supplementary Table 1**)  Supplementary Table 1The C. elegans matrisome.A. Complete matrisome list.B. List of identified matrisome gene families
Genes (45): ADAM12, ADAM17, ADAM19, ADAMTS9, AGRN, ANXA13, BMP5, COL25A1, COL4A5, CRELD2, CTSA, CTSD, CTSF, CTSZ, EGFLAM, GDF11, GPC4, HMCN1, HSPG2, LAMA2, LAMA5, LAMB2, LAMC1, LGALS9B, LMAN1, MEGF6, MMP17, NTN1, OGFOD1, P4HA1, P4HA2, PLOD3, PLXDC2, PLXNA2, PXDN, S100A10, SLIT2, SMOC2, SPARCL1, SULF1, TINAG, TLL1, WNT16, WNT4, WNT5B

Column: mmc2.xlsx-Ce_Matrisome-Unnamed_12
Genes (36): ADAM12, ADAM17, ADAM19, AGRN, ANXA13, BMP5, CTSA, CTSD, CTSF, CTSZ, EGFLAM, GDF11, GPC4, HMCN1, HSPG2, LAMB2, LGALS9B, LMAN1, MEGF6, MMP17, NTN1, OGFOD1, P4HA1, PLOD3, PLXDC2, PLXNA2, PXDN, S100A10, SLIT2, SMOC2, SPARCL1, SULF1, TINAGL1, TLL1, WNT4, WNT5B

Column: mmc6.xlsx-Combined_Matrisome-InParanoid_HUGO; mmc6.xlsx-Combined_Matrisome-InParanoid_EnsembleID
Caption: Insulin/IGF-1 conditions with short-lived C. elegans that lack the oxidative stress transcription factor SKN-1/Nrf1,2,3 (**Supplementary Table 5**)  Supplementary Table 5Analysis of microarray transcriptomic data using the C. elegans Matrisome Annotator.We used the list of differentially upregulated genes from the Supplementary Table 3 published in Ewald et al. [15]. We copied the 429 genes found in column “Public Name” of the “SKN-1-dependent upregulated genes under reduced IIS (ranked by SAM score)” into the C. elegans Matrisome Annotator. 24 out of the 429 genes were not mapped due to retired genes or sequence names. For this reason, WormBase gene IDs are preferred for gene input. We used WormBase to convert these 24 genes into WormBase gene IDs manually and used this updated list of 427 genes as the input list for the C. elegans Matrisome Annotator
Genes (6): AMBP, ASTL, COLQ, PXDNL, SFTPD, TNFAIP6

Column: mmc6.xlsx-Background_-_complete_matrisome-Homologene_EnsembleID; mmc7.xlsx-Background_-_complete_matrisome-Homologene_EnsembleID; mmc8.xlsx-Background_-_complete_matrisome-Homologene_EnsembleID
Genes (44): ADAM12, ADAM17, ADAM19, ADAMTS9, AGRN, ANXA13, BMP5, COL25A1, COL4A5, CRELD2, CTSA, CTSD, CTSF, CTSZ, EGFLAM, GDF11, GPC4, HMCN1, HSPG2, LAMA2, LAMA5, LAMB2, LAMC1, LGALS9B, LMAN1, MEGF6, MMP17, NTN1, OGFOD1, P4HA1, PLOD3, PLXDC2, PLXNA2, PXDN, S100A10, SLIT2, SMOC2, SPARCL1, SULF1, TINAGL1, TLL1, WNT16, WNT4, WNT5B

Column: mmc7.xlsx-Combined_Matrisome-InParanoid_HUGO
Caption: upregulated proteins when comparing long-lived germ stem cell mutant glp-1 with wild-type C. elegans (**Supplementary Table 6**)  Supplementary Table 6Analysis of proteomics data using the C. elegans Matrisome Annotator.We used the 177 proteins up-regulated in glp-1(e2141) mutants vs. wild type N2 from the Supplementary Table S1 published in Pu et al. [68] as the input list for UniProt ID for the C. elegans Matrisome Annotator
Genes (6): CTSA, CTSD, LAMA5, PXDNL, SFTPD, TNFAIP6

Column: mmc7.xlsx-Combined_Matrisome-InParanoid_EnsembleID
Genes (7): COLEC11, CTSA, CTSD, LAMA5, PXDNL, SFTPD, TNFAIP6

Column: mmc7.xlsx-Combined_Matrisome-Homologene_HUGO
Genes (5): CTSA, CTSD, LAMA5, LAMB2, P4HA2

Column: mmc7.xlsx-Combined_Matrisome-Homologene_EnsembleID
Genes (5): CTSA, CTSD, LAMA5, LAMB2, P4HA1
